Source: Rummagene, which extracts columns of genes from supplementary tables. Genes are given as human symbols even where the study used another organism, and not in the table's order.

Genes (12): IGFALS, ACAN, IGF1, IHH, GHSR, FGFR3, NPR2, STAT5B, IGF1R, GH1, GHR, SHOX
Column: apem-2040064-032.nxml--Gene
Caption: sequencing or whole exome sequencing in children with isolated SS without other associated conditions (**Table 3**)  Genes associated with short statureSHOXNPR2NPPC (CNP)IHHACAN2.5% of FSSPAPPA-2FGFR3STAT5BGHRGH1IGF1RIGFALSGHSRIGF1

Paper: PMC7336267
